Gene lists read by software from the paper's tables and supplementary files (Rummagene). Names were converted to human gene symbols, whatever the organism studied; row order is not kept.

Genes (8): ATP6V1F, EIF3A, ETS2, HP, ITGB5, LHPP, NFE2, PLD3
Column: cti201517x1.docx-2-Gene_name
Caption: Click here for additional data file

Genes (6): ATP6V1F, EIF3A, HP, ITGB5, NFE2, PLD3
Column: cti201517a.nxml--Gene_name
Caption: 3. We found an overlap of 11 drugs from mouse and human expression data (**Table 4**)  The connectivity map of 29 genes with predictive value for progression to T1D in the DAISY cohort, showing drugs in common with the connectivity map of G1ATP6V1FPLD3NFE2HPEIF3AITGB5

Paper: PMC4558439
